Gene lists read by software from the paper's tables and supplementary files (Rummagene). Names were converted to human gene symbols, whatever the organism studied; row order is not kept.

Genes (5): PCK1, FGB, ODC1, HBB, GRIN1
Column: ECE3-8-6515.nxml--Locus
Caption: However, mtDNA haplotype diversity was greater in the Southern Andes than in Colombia (Table **2**)  Allelic richness corrected to the smallest population simple size (±SD) for six lociNmDNAFGBGRIN1ODC1PCK1HBB

Paper: PMC6053577
